Source: Rummagene, which extracts columns of genes from supplementary tables. Genes are given as human symbols even where the study used another organism, and not in the table's order.

Genes (1297): A2M, A4GNT, ABCA1, ABCA5, ABCF1, ABCG8, ABRA, ACAD9, ACADL, ACBD4, ACKR3, ACOT11, ACOT8, ACOX1, ACP1, ACP6, ACR, ACSF3, ACSS2, ACTL7A, ACYP2, ADA, ADAD2, ADAM9, ADAMTS4, ADAMTS5, ADCY10, ADCY5, ADCY6, ADCY9, ADD3, ADGRF1, ADGRG2, ADIPOR2, ADNP, ADNP2, ADRB2, ADSS2, AFAP1L2, AGBL2, AGMO, AGPAT1, AHSA1, AKAP12, AKAP13, AKAP9, ALG3, ALKBH7, ALPK1, ALPK3, AMER1, ANAPC5, ANKEF1, ANKLE2, ANKMY2, ANKRD11, ANKRD27, ANKRD33B, ANKRD53, ANO6, AP3B2, APBB2, APLF, APLP2, APOB, AR, ARHGAP20, ARHGAP21, ARHGAP27, ARHGAP31, ARHGAP44, ARHGDIB, ARHGEF10, ARHGEF11, ARHGEF16, ARHGEF17, ARHGEF26, ARL4D, ART1, ASAP2, ASB14, ASB9, ASPSCR1, ATAD2, ATAD5, ATF5, ATF7IP, ATG4B, ATL3, ATP10B, ATP12A, ATP13A3, ATP13A4, ATP1B4, ATP2A3, ATP6AP1, AWAT2, AXDND1, B4GALT1, BAIAP3, BANK1, BBOF1, BBS2, BBS4, BCAM, BCAN, BCAP29, BCKDHB, BCORL1, BDP1, BFSP1, BICD2, BID, BIRC2, BLNK, BLOC1S6, BMP15, BMS1, BNC2, BNIP5, BRD1, BRDT, BRME1, BRPF3, BTBD16, BTN1A1, BTNL9, BUD13, C10orf67, C10orf71, C10orf90, C11orf42, C16orf46, C16orf90, C17orf67, C1D, C1QB, C1QL1, C1QTNF1, C1orf116, C1orf198, C1orf52, C20orf96, C2orf69, C4orf50, C5, C5orf15, C5orf34, C6orf163, C6orf58, C9orf43, CA2, CA7, CABIN1, CABP2, CABYR, CACNA1G, CAD, CAGE1, CALCR, CALR3, CAMKV, CAMSAP1, CAMTA2, CAPN10, CAPRIN2, CARMIL3, CARS2, CASP6, CASP8AP2, CASS4, CASZ1, CBR3, CBY2, CCDC110, CCDC122, CCDC125, CCDC14, CCDC141, CCDC146, CCDC152, CCDC154, CCDC174, CCDC175, CCDC178, CCDC18, CCDC34, CCDC39, CCDC40, CCDC42, CCDC66, CCDC71, CCDC78, CCDC80, CCDC81, CCDC86, CCDC89, CCKBR, CCL22, CCND1, CCNT1, CCR4, CCR5, CD109, CD164, CD38, CD44, CD48, CDC42BPB, CDC42BPG, CDC42EP1, CDCA5, CDH17, CDHR2, CDHR3, CDK18, CDK5RAP3, CDKL3, CDR2L, CDT1, CENPA, CENPE, CEP120, CEP135, CEP20, CEP250, CEP44, CEP68, CFAP157, CFAP43, CFAP44, CFAP58, CFAP65, CFLAR, CFP, CHGA, CHM, CHRNA2, CIAO3, CIMAP1A, CIMAP1D, CIMAP2, CIZ1, CKAP2L, CKM, CKMT2, CLDN16, CLDN20, CLEC11A, CLEC1B, CLEC4D, CLGN, CLIP1, CLMN, CLPTM1L, CLSTN3, CNBD2, CNOT12, CNTLN, COBLL1, COL17A1, COL19A1, COL1A2, COL20A1, COL24A1, COL27A1, COL3A1, COL4A1, COL4A2, COL4A4, COL7A1, COL9A1, COQ8A, CPAP, CPB2, CPLX4, CPM, CPPED1, CPT1B, CPZ, CRADD, CRAMP1, CROCC, CRYBG1, CRYBG3, CSGALNACT1, CSMD2, CSPG5, CTBP2, CTDP1, CTH, CTNS, CTPS1, CTSS, CUBN, CUEDC1, CUL9, CYP11A1, DAXX, DBT, DCHS1, DCLRE1B, DCLRE1C, DCST1, DDOST, DDX1, DDX10, DDX20, DDX21, DDX4, DDX60, DECR1, DENND1C, DENND4A, DENND4B, DGKQ, DHX30, DHX36, DHX37, DHX9, DICER1, DIDO1, DIS3, DLEC1, DMBT1, DMXL1, DNAI1, DNAJC1, DNAJC30, DNASE1, DNASE1L1, DNMT1, DNPEP, DNTTIP2, DOCK10, DOCK2, DOP1A, DPP3, DPP6, DPP9, DPY19L1, DRC1, DRC11, DRC2, DRC3, DRC5, DRC7, DRC9, DRGX, DSC2, DSC3, DSG2, DSP, DTHD1, DUOX2, DUSP8, DYRK2, DZANK1, DZIP1, E4F1, ECE1, ECEL1, ECHDC3, ECM1, ECM2, ECRG4, EFCAB6, EFHB, EFHD1, EFNA1, EFR3A, EFS, EGFL8, EGFR, EIF3I, EIF4EBP1, EIF5B, EMD, ENGASE, ENPP3, ENPP7, ENTHD1, ENTPD3, EPHA1, EPHA8, EPS15, EPS8L3, ERAP1, ERCC6, ERCC6L, ERCC6L2, ERICH3, ESCO2, ESR2, EVC2, EVPL, EXO1, EXTL1, F10, F8, FAAH, FAAP100, FAH, FAM120B, FAM163A, FAM184A, FAM184B, FAM194C, FAM20B, FAM227A, FAM234B, FAN1, FANCD2, FANCM, FANK1, FASN, FASTKD4, FAT4, FAXDC2, FBF1, FBN2, FBXO24, FBXO47, FECH, FGB, FGL1, FGR, FLACC1, FLT1, FLT3LG, FLVCR1, FMN2, FMNL1, FNDC1, FNIP1, FOCAD, FOXH1, FRAS1, FREM2, FRK, FRMPD4, FSCN3, FSHR, FUCA1, FYB1, FYCO1, GABRA6, GAPDHS, GAR1, GAREM2, GARIN3, GARNL3, GARRE1, GASK1A, GASK1B, GBGT1, GCAT, GCC2, GCDH, GCM2, GEMIN5, GEN1, GGA3, GHR, GHRHR, GJA5, GKN2, GLB1, GLB1L, GLB1L2, GLE1, GLIPR1, GLO1, GNAS, GNL1, GNL3, GOLGA4, GOLGB1, GOLM1, GPAT2, GPATCH1, GPATCH4, GPHB5, GPR171, GPR39, GPR50, GPRASP2, GPRASP3, GPRC5D, GPX5, GRID2, GRK1, GRK2, GTF3A, GUCY2C, GUCY2D, GUSB, H1-8, HAL, HAPLN3, HAUS3, HECTD4, HECW1, HECW2, HELB, HELZ, HERPUD2, HFE, HFM1, HGS, HGSNAT, HIPK2, HIPK4, HJURP, HKDC1, HLTF, HMCES, HNRNPDL, HNRNPM, HORMAD1, HPS3, HPS4, HRC, HSD11B2, HSDL2, HSH2D, HSPG2, HTT, IBSP, ICE1, IFNGR1, IFNK, IFNLR1, IFT25, IFT46, IGDCC3, IGF2R, IGSF5, IL10RA, IL17A, IL17RA, IL17RC, IL19, IL1A, IL1B, IL20RA, IL22RA1, IL4I1, IL6R, IMPG1, INPP5F, INPP5J, INSYN2B, INTS1, INTS8, INTU, IQCF1, IQCN, IQGAP1, IQSEC3, IRAK4, IRF2BP1, ISM2, ITGA11, ITGA2, ITGA3, ITIH4, ITPKC, ITPR2, IWS1, JAKMIP3, JMY, JPH3, KANSL1L, KARS1, KATNIP, KCNA10, KCNA6, KCNK6, KCNQ3, KCNRG, KCNV2, KCTD19, KDM1B, KDM4C, KIAA0408, KIAA0513, KIAA0586, KIAA1549, KIAA1614, KIF1C, KIF24, KIZ, KLC3, KLF17, KLF4, KLHDC8B, KLHL24, KLHL31, KMT2C, KMT2E, KNL1, KPNA7, KRI1, KRT14, KRT19, KRT36, KRT4, KRT78, KRT80, KRT84, LAMA4, LAMC2, LARP1B, LCMT2, LCT, LDHD, LENG9, LEP, LEPR, LGALS3BP, LIG4, LINGO1, LIPT1, LLGL1, LMO7, LMTK2, LNPEP, LNX2, LPAR6, LPIN1, LPIN3, LPO, LRFN1, LRIG3, LRP3, LRRC25, LRRC63, LRRC66, LRRC72, LRRC8E, LRRK1, LRRK2, LUZP2, LXN, LYAR, LYPD3, LYPD4, LYST, LYZL4, MAGI3, MAGIX, MAK, MAK16, MAMDC4, MAN2C1, MANEA, MANSC4, MAP1A, MAP7D3, MAPK13, MAST4, MB, MBD4, MBOAT2, MCM9, MCOLN3, MCPH1, MDM4, MECOM, MED13, MEFV, MEGF6, MEI1, MEIOC, MEP1A, MEP1B, METRNL, METTL21C, MGAT5B, MICALL1, MICU2, MIDEAS, MIDN, MIIP, MIPOL1, MIS18BP1, MKI67, MLPH, MLXIP, MLXIPL, MMS22L, MNMIP1, MOCOS, MOCS1, MON1B, MORC3, MORN1, MPDZ, MPHOSPH9, MPO, MPP3, MREG, MRI1, MRNIP, MROH2B, MRPL32, MRPS30, MRPS35, MSH6, MST1, MST1R, MTCL1, MTHFR, MTMR4, MYB, MYBL2, MYBPC2, MYH3, MYLK3, MYO18B, MYO1H, MYO9A, MYOCD, MYOM1, MYOZ1, MYPN, MYRF, MYT1L, NAA30, NARF, NBAS, NCF1, NCF2, NCOR1, NCR1, NDUFA6, NEDD9, NEK8, NES, NFIL3, NHERF4, NHSL1, NKPD1, NMD3, NME8, NMRK1, NMUR1, NNMT, NOC2L, NOL9, NOM1, NOP14, NOTCH3, NOX3, NPFFR2, NPR1, NQO2, NRCAM, NRDE2, NRK, NSD2, NSMCE1, NSUN3, NT5E, NTN5, NUFIP1, NUGGC, NUP107, NUP160, NUP210L, NUTM1, NVL, OCLN, ODR4, OFD1, OGFOD1, OIP5, OMA1, OPLAH, OSBPL11, OSBPL7, OSGIN1, OSMR, OTUD4, OTULINL, P2RY14, P3H1, PADI1, PADI2, PADI6, PAFAH2, PALB2, PALM3, PANK4, PAPLN, PASK, PAX8, PCDH19, PCED1B, PCM1, PCNX4, PCOLCE, PCP4L1, PCSK4, PDCD11, PDHX, PDIA2, PDZD2, PDZD9, PEAK1, PEG3, PELP1, PER1, PER3, PEX1, PEX10, PEX13, PFKM, PFN4, PGLYRP2, PHF3, PHRF1, PI4KA, PIBF1, PIDD1, PIGG, PIGO, PIGV, PIGW, PIK3C2A, PIP5K1A, PITRM1, PIWIL4, PKD2L2, PKHD1, PKHD1L1, PLA1A, PLA2G2C, PLA2G4E, PLBD1, PLCB3, PLCB4, PLCE1, PLD3, PLD6, PLEKHG1, PLEKHG4, PLEKHG6, PLK1, PML, PMM2, PMP2, PNPLA3, PNPLA6, POC1B, PODN, PODXL2, POLD1, POLD2, POLE, POLH, POLR1A, POLR1G, POLR3H, POR, POSTN, POU2F1, POU2F3, PPFIA3, PPFIA4, PPM1E, PPM1G, PPP1R15B, PPRC1, PPY, PRAM1, PRDM14, PRELID1, PRKCSH, PRKD1, PRKG2, PRNP, PRPH, PRRG4, PRRT3, PRUNE2, PSMB1, PSMB11, PSMG2, PTGER4, PTGES2, PTK2B, PTPN12, PTPRJ, PTPRZ1, PTRH2, PUS7L, PXMP4, PYROXD1, QRICH2, QRSL1, QSOX1, RAB17, RAD17, RAD18, RAD51AP1, RAD51D, RAG1, RALGPS2, RBBP8NL, RBFA, RBM28, RBM44, RBMX2, RCC1L, RCHY1, RCSD1, REC8, RECQL5, REM1, RESF1, REV1, REV3L, REXO1, RFX2, RGN, RGS12, RGS3, RGS9, RHBDD1, RHBDD3, RHOF, RIBC2, RIF1, RIMBP2, RIMS3, RIN1, RIOX2, RMI1, RNASE10, RNASE6, RNF17, RNF186, RNF20, RNF32, RNF34, RNF38, RNF4, RNF43, RNH1, RO60, RP1L1, RPGR, RPGRIP1, RRBP1, RRM2B, RRP1B, RRP8, RRP9, RSAD2, RSPH6A, RTL9, RTP1, RTP4, RYR1, SACK1G, SAMD11, SAMD7, SBF1, SCAPER, SCEL, SCML2, SCN11A, SCN3A, SCNN1G, SCPEP1, SCTR, SCUBE1, SCYL3, SDF4, SDK1, SDK2, SEC16A, SEC16B, SEC31B, SECISBP2, SELE, SELP, SEMA3G, SEMA4A, SENP5, SEPSECS, SERINC2, SERINC5, SETD2, SETX, SFMBT2, SFSWAP, SFTPB, SFTPD, SGCG, SH3BP2, SH3D19, SH3RF2, SH3TC1, SH3TC2, SHBG, SHCBP1L, SHKBP1, SHPRH, SIGLEC15, SIRT4, SIRT6, SKIL, SLAMF1, SLC12A3, SLC13A3, SLC13A4, SLC14A1, SLC16A14, SLC16A7, SLC1A5, SLC22A14, SLC24A2, SLC25A17, SLC25A33, SLC25A35, SLC25A40, SLC27A4, SLC27A6, SLC28A1, SLC30A2, SLC30A4, SLC34A2, SLC35B3, SLC36A4, SLC39A5, SLC43A3, SLC44A4, SLC45A4, SLC4A11, SLC4A2, SLC51A, SLC51B, SLC5A8, SLC5A9, SLC68A1, SLC9A3, SLC9B1, SLC9B2, SLF1, SLIT2, SLX4, SMC1B, SMC4, SMOC2, SMPDL3A, SMPDL3B, SMTNL1, SMYD3, SND1, SNX11, SNX29, SORCS3, SOX9, SPACA3, SPAG16, SPAG17, SPARCL1, SPART, SPATA18, SPATA19, SPATA21, SPATA24, SPDL1, SPDYA, SPG11, SPHKAP, SPMAP1, SPMAP2, SPOCD1, SPRTN, SPTA1, SPTAN1, SS18L1, SSH2, SSH3, STAB2, STAT6, STIL, STK33, STKLD1, STRN3, STXBP3, SUCO, SUN1, SUN2, SWSAP1, SYBU, SYCP2, SYDE1, SYNGR4, SYNJ2, SYTL3, SYTL5, SZT2, TAC3, TACC3, TAF1C, TANC1, TAPBP, TARBP1, TBC1D25, TBC1D8, TBCD, TBL2, TBX10, TBXA2R, TBXAS1, TCOF1, TDRD1, TDRD6, TECPR1, TECPR2, TEDC2, TEKT5, TEKTL1, TELO2, TEP1, TERF2, TET1, TET2, TFAM, TG, THEM4, THEMIS, THPO, THUMPD1, THUMPD2, TICRR, TIMM50, TINF2, TLL2, TLR1, TLR3, TLR6, TM4SF20, TMC5, TMCC2, TMCC3, TMEM123, TMEM126B, TMEM132E, TMEM181, TMEM190, TMEM200A, TMEM26, TMEM38B, TMEM59L, TMEM71, TMEM89, TMPRSS11D, TNC, TNFRSF11B, TNFRSF19, TNFRSF8, TNFSF13B, TNS1, TOP2A, TOP3A, TOPAZ1, TP53TG5, TPMT, TPP1, TPRG1L, TRAF6, TRANK1, TRAPPC9, TRH, TRIM21, TRIM26, TRIM42, TRIM45, TRIM46, TRMT44, TRPM4, TSC1, TSHZ2, TSNAXIP1, TSPOAP1, TSPYL2, TTBK1, TTC21A, TTC3, TTF2, TTI1, TTLL4, TUBD1, TUBGCP2, TULP4, TUT7, UBE2T, UBE3C, UBE3D, UBIAD1, UBN1, UBR7, UGGT1, UGGT2, UMPS, UNC79, UPF3A, UQCRC1, URB1, UROS, USF3, USP10, USP35, USP42, USP45, USP6NL, UTP20, VARS1, VARS2, VASN, VPS13C, VPS35L, VPS53, VSIG10L, VWF, WDFY3, WDR36, WDR55, WDR62, WDR90, WEE2, WFIKKN2, WNK1, WNK3, WWC1, XDH, XKRX, XPA, XRCC2, XRCC3, XRCC4, XYLT1, YBEY, YIPF2, YIPF6, YME1L1, ZBED4, ZBTB4, ZBTB6, ZC2HC1B, ZC3H3, ZC3HAV1, ZFAND4, ZFHX3, ZFP30, ZFP82, ZFPM1, ZFYVE19, ZFYVE28, ZMYM4, ZMYND15, ZMYND19, ZNF142, ZNF180, ZNF185, ZNF23, ZNF275, ZNF318, ZNF326, ZNF366, ZNF407, ZNF445, ZNF446, ZNF467, ZNF473, ZNF518A, ZNF541, ZNF638, ZNF646, ZNF667, ZNF692, ZNF7, ZNF791, ZNF804B, ZNF831, ZNF839, ZNHIT2, ZNHIT3, ZSCAN10, ZSWIM2, ZSWIM3
Column: mmc6.xlsx-Table_S5-Unnamed_21

Genes (832): A2M, AASS, AATF, ABCA12, ABCB7, ABCC10, ABCC2, ABI3, ABLIM2, ACAA2, ACAD9, ACADSB, ACAN, ACAP3, ACOT12, ACOX2, ACP6, ACRV1, ACSL5, ACTR2, ADAD1, ADAMTS1, ADAMTS5, ADAMTSL2, ADCY10, ADCY5, ADGRA2, ADGRE5, ADGRF5, ADHFE1, ADNP2, ADPRHL1, AEBP1, AFAP1L2, AFTPH, AK8, AKAP1, AKAP11, AKAP12, AKAP13, AKIP1, ALDH8A1, ALG11, AMACR, AMER1, AMPD3, ANXA7, AP4E1, APBB1, APOA4, APOB, APOO, APTX, ARAP1, ARAP3, ARHGAP23, ARHGEF2, ARHGEF40, ARID4B, ARID5A, ARMC9, ARSK, ASAP1, ASB11, ASPH, ASXL1, ATF4, ATM, ATP10B, ATP6V0A2, ATPAF1, BATF2, BAZ1A, BCAR3, BCAT1, BCO2, BDKRB2, BFSP1, BLTP3A, BMP5, BMS1, BNIP5, BPIFB1, BPIFC, BSN, BTNL2, BTNL9, BUD13, C10orf71, C14orf39, C19orf44, C1QL1, C4BPA, C4orf50, C5, C5orf34, C6, C6orf163, C9orf152, CA4, CABYR, CACNA1E, CACNA1I, CALB1, CALCOCO1, CALCR, CAMSAP1, CAMTA2, CAND2, CANT1, CAPN10, CARD11, CASP2, CASP8, CASZ1, CAVIN4, CBLIF, CBX2, CC2D2A, CCDC110, CCDC13, CCDC14, CCDC175, CCDC191, CCDC38, CCDC40, CCDC63, CCDC71, CCDC80, CCDC81, CCDC88B, CCL1, CCL22, CD163, CD164, CD19, CD22, CD3D, CD79B, CD93, CDCA7L, CDH1, CDH17, CENPH, CEP126, CEP128, CEP131, CEP250, CEP85, CER1, CFAP100, CFAP210, CFAP57, CFAP97, CHRNB3, CHRND, CHRNG, CHST8, CHST9, CKAP2L, CKMT2, CLCA1, CLEC4F, CLIC3, CLTA, CLVS1, CMBL, CNGA2, CNTNAP4, COL12A1, COL17A1, COL1A2, COL20A1, COL24A1, COL3A1, CORO2A, CP, CPN2, CPSF1, CPT1B, CRACDL, CREB3L4, CRISPLD2, CRLF3, CROCC, CRYBG1, CSMD2, CSRP1, CTC1, CTH, CTRC, CTSZ, CUX2, CXCL9, CYP27B1, CYP7A1, DAW1, DCLRE1B, DDAH1, DDI1, DDX21, DDX60, DECR2, DELE1, DENND2A, DENND4C, DEPDC1, DEPDC7, DGKG, DGKQ, DHX37, DIDO1, DISP1, DMGDH, DMP1, DNA2, DNAAF9, DNAI3, DNAJB13, DNAJC1, DNAJC30, DNPEP, DNTT, DOK2, DPAGT1, DRC11, DRC3, DRC5, ECE1, ECM2, EEA1, EEF2K, EFCAB6, EHBP1, EIF2AK3, EIF4G1, ELMOD3, ELOVL7, EME1, ENTHD1, ENTPD2, EPDR1, EPG5, EPHA5, EPHX2, EPS8L3, ERI2, ESCO1, ETS2, EVC2, EVPL, EXO1, F2RL2, FAAH, FABP1, FABP2, FAM107B, FAM120B, FAM216A, FAM3B, FANCA, FANCE, FANCF, FASTKD2, FAT2, FBF1, FFAR2, FGA, FGD3, FGD5, FILIP1, FLACC1, FMN1, FMNL1, FMO2, FMO3, FNDC7, FNDC8, FNDC9, FOXN4, FOXO1, FOXR1, FOXRED1, FREM1, FREM2, FRY, FSTL4, G2E3, G6PC2, GAA, GALC, GALNT5, GALNT6, GANC, GAPDHS, GARIN3, GCC2, GDF2, GEN1, GGA1, GIPR, GLI2, GNPTG, GOLGA1, GOLIM4, GPC1, GPI, GPKOW, GPLD1, GPR137B, GPR151, GPR155, GPR31, GPR39, GPR63, GPRC5A, GRHPR, GRK2, GRN, GSTCD, GSX2, GUCY2C, GUCY2D, HABP2, HAO2, HASPIN, HAUS5, HCN1, HDAC6, HDC, HEATR5B, HEG1, HELB, HGFAC, HIVEP2, HKDC1, HMGCL, HNRNPAB, HORMAD1, HPS4, HSD17B13, HSD17B7, HSH2D, HTR1F, HTR3B, HTR6, IFNB1, IFT27, IFTAP, IGF2R, IGSF10, IGSF23, IGSF3, IGSF8, IKZF3, IL12A, IL17RC, IL36RN, IL4, IMPG1, INCENP, INHA, INPP4A, INPP5D, INSYN2B, INTS8, IQGAP1, IQGAP3, IQSEC3, IRF2BP1, ISCA2, ITGA2B, ITIH4, ITPKB, JAK2, JMJD4, KANK1, KANSL1L, KCNV2, KDM4C, KIAA1671, KIAA1755, KIF11, KIF13B, KIF18B, KIF3A, KLC2, KLHDC7A, KNL1, KRT80, LAD1, LAMA2, LAMB1, LAMB3, LCT, LDHD, LENG1, LETM2, LGALS3BP, LIMA1, LIPG, LIPK, LMO7, LRCOL1, LRIT1, LRP10, LRR1, LRRC18, LRRC19, LRRC34, LRRC47, LRRC66, LRRFIP1, LRRFIP2, LRRN4, LSG1, LTF, LYST, LYVE1, MAGEB18, MAGI3, MAL, MAP6, MARCO, MARK1, MAST4, MATK, MBD3, MBNL3, MCF2L, MCMDC2, MED13, MEFV, MEGF11, METRNL, MFAP4, MGST1, MIOX, MKI67, MMP13, MMP28, MOCS3, MOGS, MON1B, MPL, MPP4, MRE11, MRM3, MRNIP, MRPS25, MRPS30, MRPS6, MS4A1, MSH6, MSR1, MST1R, MSTN, MTARC2, MTFMT, MTFR2, MTHFR, MTMR4, MTO1, MTTP, MUC20, MUCL3, MYBPC1, MYBPC2, MYL10, MYLK2, MYO16, MYO18B, MYOF, MYOM2, MYT1, MYT1L, NCEH1, NCKIPSD, NCOA2, NEDD9, NEIL2, NEK1, NEXMIF, NHERF4, NID1, NKG7, NLRC3, NLRP5, NMI, NMUR1, NNMT, NOD2, NOSTRIN, NOXA1, NPFFR2, NRIP1, NRK, NSDHL, NSMAF, NT5E, NTPCR, NUB1, NUDT5, NUP210L, NUP85, NXNL1, OCLN, OGN, ORC3, ORC5, OSGIN1, OTOP1, OXTR, PACC1, PADI1, PADI2, PADI4, PAFAH2, PARP14, PARP9, PARPBP, PASK, PBXIP1, PCARE, PCYOX1, PDYN, PEAR1, PECAM1, PGLYRP2, PHF20L1, PHF3, PICALM, PIGB, PIGG, PIGR, PIGZ, PIK3C2G, PIR, PKD2L2, PKHD1, PKHD1L1, PKP3, PLA2G5, PLB1, PLCB2, PLCH1, PLEKHA7, PLEKHH1, PLEKHH2, PLIN4, PLTP, PLXND1, PML, PMM2, PMP2, PMPCA, PNPLA2, PNPLA3, POGLUT2, POLH, POLR1A, POLR1G, POMK, POP1, PPARGC1B, PPP1R13B, PPP1R15B, PPP1R1B, PPP1R26, PPP1R3A, PRDM13, PRF1, PRICKLE3, PRKCQ, PRKG2, PRMT9, PROSER1, PRR14L, PRRG2, PTCD3, PTGS2, PTPDC1, PTPRC, PTPRJ, PTPRN2, PTPRZ1, PUS1, PXMP2, PYGM, QRICH2, QRSL1, RAB3IL1, RAD51AP1, RAD51B, RADX, RANGAP1, RARS2, RASSF4, RBBP8NL, RBFOX3, RBM44, RBP2, RBPMS, RCN3, RDH5, RESF1, REV3L, RFX7, RGS11, RGS16, RHNO1, RIN1, RIPOR1, RNF168, RNF43, RNF6, ROBO4, ROS1, RPA3, RPAP3, RRP8, RSF1, RSPH6A, RUBCNL, RWDD2B, S100A9, SACK1A, SACK1B, SACK1C, SACK1D, SAMD7, SAMHD1, SAMSN1, SAP30BP, SBSN, SCARF1, SCN11A, SCN4A, SCNN1B, SCUBE1, SDSL, SEC31B, SEMA6A, SEPSECS, SEPTIN11, SERPINA6, SERPING1, SETX, SFI1, SFXN1, SH2D4A, SH3GLB2, SH3KBP1, SHANK2, SHARPIN, SHBG, SHOC1, SHROOM1, SHROOM3, SIGLEC1, SIPA1L2, SIRT1, SKA1, SLAIN2, SLC10A7, SLC11A2, SLC12A3, SLC13A2, SLC15A1, SLC15A2, SLC15A4, SLC16A10, SLC1A1, SLC22A16, SLC23A3, SLC27A3, SLC27A6, SLC35B3, SLC35B4, SLC38A1, SLC39A4, SLC3A2, SLC46A3, SLC4A1, SLC4A3, SLC51B, SLC5A2, SLC5A6, SLC6A3, SLC75A1, SLC7A9, SLC8A3, SLC9A3, SLC9C1, SLIT1, SLX4, SMC6, SMPD3, SNAP23, SNAPC4, SNCAIP, SNRNP48, SNX20, SOFU1, SPAG16, SPARCL1, SPATA4, SPATS2L, SPINT1, SPMIP6, SPOCD1, SPTB, SPZ1, SRRD, ST3GAL1, ST6GALNAC6, STAB2, STAP2, STAR, STUM, SUGP1, SUGP2, SUN1, SV2C, SVEP1, SYCN, SYCP2, SYNJ2BP, SYTL1, TAMALIN, TANC1, TAP1, TBC1D30, TBPL2, TBXAS1, TCHP, TDP2, TEFM, TENM4, TESK1, TET2, TFF2, TFRC, TG, THBD, THSD4, TIGAR, TIGIT, TIMM44, TLR6, TLR8, TM4SF4, TMC5, TMEM177, TMEM201, TMEM220, TMEM41B, TMEM82, TMPRSS11A, TMPRSS11D, TMPRSS4, TMPRSS6, TNC, TNFRSF11B, TNR, TNRC18, TOGARAM1, TOPAZ1, TOR1AIP2, TP53, TRAF2, TRAFD1, TRANK1, TREML2, TRIM21, TRIM3, TRIM42, TRPM4, TSC2, TSGA10IP, TSPOAP1, TSR3, TTF2, TUBGCP6, TXLNB, TXN2, UBN1, UBXN6, UMODL1, UNC13D, UNC93B1, USP35, USP4, USP42, UTP20, VARS2, VSIG10L, VTCN1, VTN, VWA7, VWF, WARS2, WDCP, WDR46, WDR90, WHAMM, WRAP53, XKR7, XRCC3, XRN1, XYLB, YBEY, YJU2, ZBTB48, ZC3H12C, ZC3HAV1, ZDHHC23, ZFAND1, ZFAT, ZFYVE26, ZNF317, ZNF407, ZNF45, ZNF526, ZNF574, ZNF593, ZNF598, ZNF646, ZNF804A, ZNFX1, ZRANB3, ZSCAN20
Column: mmc6.xlsx-Table_S5-Unnamed_25

Genes (830): A2M, AASS, AATF, ABCA12, ABCB7, ABCC10, ABCC2, ABI3, ABLIM2, ACAA2, ACAD9, ACADSB, ACAN, ACAP3, ACOT12, ACOX2, ACP6, ACRV1, ACSL5, ACTR2, ADAD1, ADAMTS1, ADAMTS5, ADAMTSL2, ADCY10, ADCY5, ADGRA2, ADGRE5, ADGRF5, ADHFE1, ADNP2, ADPRHL1, AEBP1, AFAP1L2, AFTPH, AK8, AKAP1, AKAP11, AKAP12, AKAP13, AKIP1, ALDH8A1, ALG11, AMACR, AMER1, AMPD3, ANXA7, AP4E1, APBB1, APOA4, APOB, APOO, APTX, ARAP1, ARAP3, ARHGAP23, ARHGEF2, ARHGEF40, ARID4B, ARID5A, ARMC9, ARSK, ASAP1, ASB11, ASPH, ASXL1, ATF4, ATM, ATP10B, ATP6V0A2, ATPAF1, BATF2, BAZ1A, BCAR3, BCAT1, BCO2, BDKRB2, BFSP1, BLTP3A, BMP5, BMS1, BNIP5, BPIFB1, BPIFC, BSN, BTNL2, BTNL9, BUD13, C10orf71, C14orf39, C19orf44, C1QL1, C4BPA, C4orf50, C5, C5orf34, C6, C6orf163, C9orf152, CA4, CABYR, CACNA1E, CACNA1I, CALB1, CALCOCO1, CALCR, CAMSAP1, CAMTA2, CAND2, CANT1, CAPN10, CARD11, CASP2, CASP8, CASZ1, CAVIN4, CBX2, CC2D2A, CCDC110, CCDC13, CCDC14, CCDC175, CCDC191, CCDC38, CCDC40, CCDC63, CCDC71, CCDC80, CCDC81, CCDC88B, CCL1, CCL22, CD163, CD164, CD19, CD22, CD3D, CD79B, CD93, CDCA7L, CDH1, CDH17, CENPH, CEP126, CEP128, CEP131, CEP250, CEP85, CER1, CFAP100, CFAP210, CFAP57, CFAP97, CHRNB3, CHRND, CHRNG, CHST8, CHST9, CKAP2L, CKMT2, CLCA1, CLEC4F, CLIC3, CLTA, CLVS1, CMBL, CNGA2, CNTNAP4, COL12A1, COL17A1, COL1A2, COL20A1, COL24A1, COL3A1, CORO2A, CP, CPN2, CPSF1, CPT1B, CRACDL, CREB3L4, CRISPLD2, CRLF3, CROCC, CRYBG1, CSMD2, CSRP1, CTC1, CTH, CTRC, CTSZ, CUX2, CXCL9, CYP27B1, CYP7A1, DAW1, DCLRE1B, DDAH1, DDI1, DDX21, DDX60, DECR2, DELE1, DENND2A, DENND4C, DEPDC1, DEPDC7, DGKG, DGKQ, DHX37, DIDO1, DISP1, DMGDH, DMP1, DNA2, DNAAF9, DNAI3, DNAJB13, DNAJC1, DNAJC30, DNPEP, DNTT, DOK2, DPAGT1, DRC11, DRC3, DRC5, ECE1, ECM2, EEA1, EEF2K, EFCAB6, EHBP1, EIF2AK3, EIF4G1, ELMOD3, ELOVL7, EME1, ENTHD1, ENTPD2, EPDR1, EPG5, EPHA5, EPHX2, EPS8L3, ERI2, ESCO1, ETS2, EVC2, EVPL, EXO1, F2RL2, FAAH, FABP1, FABP2, FAM107B, FAM120B, FAM216A, FAM3B, FANCA, FANCE, FANCF, FASTKD2, FAT2, FBF1, FFAR2, FGA, FGD3, FGD5, FILIP1, FLACC1, FMN1, FMNL1, FMO2, FMO3, FNDC7, FNDC8, FNDC9, FOXN4, FOXO1, FOXR1, FOXRED1, FREM1, FREM2, FRY, FSTL4, G2E3, G6PC2, GAA, GALC, GALNT5, GALNT6, GANC, GAPDHS, GARIN3, GCC2, GDF2, GEN1, GGA1, GIPR, GLI2, GNPTG, GOLGA1, GOLIM4, GPC1, GPI, GPKOW, GPLD1, GPR137B, GPR151, GPR155, GPR31, GPR39, GPR63, GPRC5A, GRHPR, GRK2, GRN, GSTCD, GSX2, GUCY2C, GUCY2D, HABP2, HAO2, HASPIN, HAUS5, HCN1, HDAC6, HDC, HEATR5B, HEG1, HELB, HGFAC, HIVEP2, HKDC1, HMGCL, HNRNPAB, HORMAD1, HPS4, HSD17B13, HSD17B7, HSH2D, HTR1F, HTR3B, HTR6, IFNB1, IFT27, IFTAP, IGF2R, IGSF10, IGSF23, IGSF3, IGSF8, IKZF3, IL12A, IL17RC, IL36RN, IL4, IMPG1, INCENP, INHA, INPP4A, INPP5D, INSYN2B, INTS8, IQGAP1, IQGAP3, IQSEC3, IRF2BP1, ISCA2, ITGA2B, ITIH4, ITPKB, JAK2, JMJD4, KANK1, KANSL1L, KCNV2, KDM4C, KIAA1671, KIAA1755, KIF11, KIF13B, KIF18B, KIF3A, KLC2, KLHDC7A, KNL1, KRT80, LAD1, LAMA2, LAMB1, LAMB3, LCT, LDHD, LENG1, LETM2, LGALS3BP, LIMA1, LIPG, LIPK, LMO7, LRCOL1, LRIT1, LRP10, LRR1, LRRC18, LRRC19, LRRC34, LRRC47, LRRC66, LRRFIP1, LRRFIP2, LRRN4, LSG1, LTF, LYST, LYVE1, MAGEB18, MAGI3, MAL, MAP6, MARCO, MARK1, MAST4, MATK, MBD3, MBNL3, MCF2L, MCMDC2, MED13, MEFV, MEGF11, METRNL, MFAP4, MGST1, MIOX, MKI67, MMP13, MMP28, MOCS3, MOGS, MON1B, MPL, MPP4, MRE11, MRM3, MRNIP, MRPS25, MRPS30, MRPS6, MS4A1, MSH6, MSR1, MST1R, MSTN, MTFMT, MTFR2, MTHFR, MTMR4, MTO1, MTTP, MUC20, MUCL3, MYBPC1, MYBPC2, MYL10, MYLK2, MYO16, MYO18B, MYOF, MYOM2, MYT1, MYT1L, NCEH1, NCKIPSD, NCOA2, NEDD9, NEIL2, NEK1, NEXMIF, NHERF4, NID1, NKG7, NLRC3, NLRP5, NMI, NMUR1, NNMT, NOD2, NOSTRIN, NOXA1, NPFFR2, NRIP1, NRK, NSDHL, NSMAF, NT5E, NTPCR, NUB1, NUDT5, NUP210L, NUP85, NXNL1, OCLN, OGN, ORAI1, ORC3, ORC5, OSGIN1, OTOP1, OXTR, PACC1, PADI1, PADI2, PADI4, PAFAH2, PARP14, PARP9, PARPBP, PASK, PBXIP1, PCARE, PCYOX1, PDYN, PEAR1, PECAM1, PGLYRP2, PHF20L1, PHF3, PICALM, PIGB, PIGG, PIGR, PIGZ, PIK3C2G, PIR, PKD2L2, PKHD1, PKHD1L1, PKP3, PLA2G5, PLB1, PLCB2, PLCH1, PLEKHA7, PLEKHH1, PLEKHH2, PLIN4, PLTP, PLXND1, PML, PMM2, PMP2, PMPCA, PNPLA2, PNPLA3, POGLUT2, POLH, POLR1A, POLR1G, POMK, POP1, PPARGC1B, PPP1R13B, PPP1R15B, PPP1R1B, PPP1R26, PPP1R3A, PRDM13, PRF1, PRICKLE3, PRKCQ, PRKG2, PRMT9, PROSER1, PRR14L, PRRG2, PTCD3, PTGS2, PTPDC1, PTPRC, PTPRJ, PTPRN2, PTPRZ1, PUS1, PXMP2, PYGM, QRICH2, QRSL1, RAB3IL1, RAD51AP1, RAD51B, RADX, RANGAP1, RARS2, RASSF4, RBBP8NL, RBFOX3, RBM44, RBP2, RBPMS, RCN3, RDH5, RESF1, REV3L, RFX7, RGS11, RGS16, RHNO1, RIN1, RIPOR1, RNF168, RNF43, RNF6, ROBO4, ROS1, RPA3, RPAP3, RRP8, RSF1, RSPH6A, RUBCNL, RWDD2B, S100A9, SACK1A, SACK1B, SACK1C, SACK1D, SAMD7, SAMHD1, SAMSN1, SAP30BP, SBSN, SCARF1, SCN11A, SCN4A, SCNN1B, SCUBE1, SDSL, SEC31B, SEMA6A, SEPSECS, SERPINA6, SERPING1, SETX, SFI1, SFXN1, SH2D4A, SH3GLB2, SH3KBP1, SHANK2, SHARPIN, SHBG, SHOC1, SHROOM1, SHROOM3, SIGLEC1, SIPA1L2, SIRT1, SKA1, SLAIN2, SLC10A7, SLC11A2, SLC12A3, SLC13A2, SLC15A1, SLC15A2, SLC15A4, SLC16A10, SLC1A1, SLC22A16, SLC23A3, SLC27A3, SLC27A6, SLC35B3, SLC35B4, SLC38A1, SLC39A4, SLC3A2, SLC46A3, SLC4A1, SLC4A3, SLC51B, SLC5A2, SLC5A6, SLC6A3, SLC75A1, SLC7A9, SLC8A3, SLC9A3, SLC9C1, SLIT1, SLX4, SMC6, SMPD3, SNAP23, SNAPC4, SNCAIP, SNRNP48, SNX20, SOFU1, SPAG16, SPARCL1, SPATA4, SPATS2L, SPINT1, SPMIP6, SPOCD1, SPTB, SPZ1, SRRD, ST3GAL1, ST6GALNAC6, STAB2, STAP2, STAR, STUM, SUGP1, SUGP2, SUN1, SV2C, SVEP1, SYCN, SYCP2, SYNJ2BP, SYTL1, TAMALIN, TANC1, TAP1, TBC1D30, TBPL2, TBXAS1, TCHP, TDP2, TEFM, TENM4, TESK1, TET2, TFF2, TFRC, TG, THBD, THSD4, TIGAR, TIGIT, TIMM44, TLR6, TLR8, TM4SF4, TMC5, TMEM177, TMEM201, TMEM220, TMEM41B, TMEM82, TMPRSS11A, TMPRSS11D, TMPRSS4, TMPRSS6, TNC, TNFRSF11B, TNR, TNRC18, TOGARAM1, TOPAZ1, TOR1AIP2, TP53, TRAF2, TRAFD1, TRANK1, TREML2, TRIM21, TRIM3, TRIM42, TRPM4, TSC2, TSGA10IP, TSPOAP1, TSR3, TTF2, TUBGCP6, TXLNB, TXN2, UBN1, UBXN6, UMODL1, UNC13D, UNC93B1, USP35, USP4, USP42, UTP20, VARS2, VSIG10L, VTCN1, VTN, VWA7, VWF, WARS2, WDCP, WDR46, WDR90, WHAMM, WRAP53, XKR7, XRCC3, XRN1, XYLB, YBEY, YJU2, ZBTB48, ZC3H12C, ZC3HAV1, ZDHHC23, ZFAND1, ZFAT, ZFYVE26, ZNF317, ZNF407, ZNF45, ZNF526, ZNF574, ZNF593, ZNF598, ZNF646, ZNF804A, ZNFX1, ZRANB3, ZSCAN20
Column: mmc6.xlsx-Table_S5-Unnamed_26

Genes (669): AACS, AASS, ABCA5, ABCC10, ABCC8, ABHD16A, ABHD18, ACE2, ACOT6, ACSL5, ADAD2, ADAM8, ADAMTS20, ADAMTSL1, ADAR, ADCY9, ADGRF5, AFAP1L2, AFF1, AGPAT4, AGT, AKAP1, AKAP13, AKAP3, AKAP6, AKAP9, AKNA, ALKBH4, ALPK3, AMPD3, ANAPC1, ANKIB1, ANKRD24, ANKRD33B, ANKS3, AOPEP, APOA1, APOA2, APOB, AQP3, ARAP1, ARAP3, ARHGAP17, ARHGAP30, ARHGEF10, ARHGEF10L, ARHGEF12, ARHGEF28, ARHGEF40, ARID4B, ARMC2, ASB16, ASB4, ASXL1, ASXL2, ASXL3, ATAD5, ATPAF1, AWAT2, BACH1, BCO1, BDP1, BIRC3, BLM, BOD1L1, BRD4, BRDT, BRINP1, BST1, BUB1, C10orf71, C16orf46, C1RL, C2orf69, C4BPA, C7, C8B, C8orf33, CA12, CABYR, CACNA1I, CACUL1, CALR, CARMIL2, CARS1, CASS4, CATSPER4, CBLIF, CCDC116, CCDC22, CCDC42, CCN5, CCNG1, CD101, CD47, CD93, CD99L2, CDC45, CDH6, CDK5RAP1, CDK5RAP2, CDK7, CENPQ, CEP104, CEP126, CEP162, CEP63, CFAP157, CFAP221, CFAP69, CFAP95, CFP, CGN, CIMIP6, CINP, CKAP2L, CLCA1, CLDN1, CLIP1, CLK2, CLRN2, CLU, CNOT12, CNST, CNTN2, COBL, COIL, COL15A1, COL16A1, COL22A1, COL24A1, COL3A1, COL4A1, COL4A4, COL4A5, COL6A6, COPG1, CORO2A, CPM, CPN1, CPNE5, CPSF2, CPT1B, CRACDL, CREG1, CROCC, CRYBG1, CRYL1, CSF3, CSF3R, CTBP2, CTLA4, CTNS, CTSH, CXCR3, CYP39A1, CYTIP, DARS2, DCAF6, DCHS2, DCTN6, DDX20, DDX42, DDX60, DEMA1, DENND10, DENND5B, DGKQ, DGKZ, DHX37, DHX9, DICER1, DIS3L2, DLGAP3, DLGAP5, DMGDH, DMXL1, DOCK5, DPYS, DSC3, DSP, DXO, DYDC2, DYNC1I1, DYRK3, DYSF, ECRG4, EEF1D, EFEMP1, EFR3B, EGFLAM, EHBP1, EIF2AK2, EIF4E1B, EIF4G1, ELL2, ENTR1, EPG5, EPHB6, ERAP1, ERICH3, ERN2, ESCO1, ESF1, ETV2, F8, FAM120B, FAM135A, FAM135B, FAM167A, FAM3D, FAM89B, FARP1, FASN, FAT4, FBF1, FBXO28, FCHSD1, FDFT1, FETUB, FMO3, FNDC8, FNDC9, FRAS1, FREM2, FRMD3, FRMD4A, FSTL4, FUBP3, FYB1, FYCO1, FZD6, G6PC3, GABRE, GADD45GIP1, GAPDHS, GARNL3, GCC2, GCM1, GIPR, GK5, GLE1, GLI3, GNS, GOLGA3, GOLGB1, GOLIM4, GP2, GPATCH1, GPATCH2L, GPLD1, GPR107, GPR153, GPR84, GPRC5A, GPT, GRID2IP, GTF3C4, GUCY2D, GXYLT2, HASPIN, HAUS1, HAUS8, HDAC6, HECW1, HJURP, HMGCLL1, HSD17B13, HSPA4, HSPBP1, HSPG2, HTR6, HTR7, IFIH1, IFNK, IGF2R, IGFALS, IGSF9B, IL12B, IL15RA, IL17C, IL4I1, ILF3, IMMP1L, IMPG1, IMPG2, INCENP, INHBC, INPP5J, INTS1, INTU, IPO4, IRX4, ITGA3, ITGA5, JADE3, JHY, KANK4, KANSL1L, KATNIP, KCNK10, KCNV2, KCTD19, KDM2B, KDM8, KIAA1210, KIAA1328, KIAA1671, KIAA1755, KIF17, KIF26B, KIF9, KLHL8, KMT2C, KNDC1, KRI1, KRT13, KRT80, L1CAM, LACTB, LAG3, LAMA1, LAMC2, LAMC3, LHFPL7, LIG3, LIPA, LIPK, LMO7, LOXL1, LOXL2, LRRC15, LRRC4B, LRRC63, LRRC66, LTB, LYVE1, LYZL4, MADD, MAMDC4, MAML3, MAN1A2, MANBA, MAOA, MAP3K20, MAPK8IP3, MCMDC2, MED12L, MED13, MEGF6, MESP2, MFSD6, MGST1, MINAR1, MISO1, MKI67, MLLT1, MMAA, MMP8, MPDZ, MPP3, MPZL2, MRM2, MRNIP, MRPS2, MS4A1, MS4A2, MTCL2, MTTP, MUC15, MUC22, MYBBP1A, MYBL2, MYBPC1, MYBPC2, MYO15B, MYO18B, MYO1E, MYOM2, MYOM3, N4BP3, NBEAL2, NCAPD2, NCCRP1, NCKAP5L, NCR1, NEFM, NES, NHSL1, NID1, NIN, NLRP5, NOL11, NOS2, NPAT, NPFFR2, NPHP1, NPLOC4, NR1D2, NTN5, NUBP1, NUDT14, NUP210, NUP210L, NUS1, NUSAP1, OPTN, OTOL1, OXTR, PACC1, PACRGL, PAFAH1B3, PAPOLG, PASK, PDCD6IP, PDZD2, PEX1, PEX2, PHETA2, PHRF1, PIF1, PIK3C2G, PIMREG, PIWIL2, PIWIL4, PKHD1, PKLR, PKP3, PLA2G4E, PLAC8, PLB1, PLEKHG1, PLEKHG2, PLEKHG6, PLIN2, PLTP, PML, POLD1, POMGNT2, PPIP5K1, PPP1R26, PRADC1, PRAM1, PRKN, PROM2, PROSER1, PRSS55, PRUNE2, PSAT1, PSRC1, PTK2B, PTPDC1, PTPN14, PTPRF, PUS7L, PWWP3A, PWWP3B, RABL6, RASIP1, RBBP7, RBBP8NL, RCHY1, RECQL5, RELCH, REXO1, REXO4, RFTN1, RGS12, RGS22, RHBDD3, RHOBTB1, RIC8A, RIF1, RILP, RIMBP2, RNASE10, RNASEL, RNF145, RNH1, RREB1, RTF2, RTL9, RUBCN, RUSC1, RWDD2B, RXYLT1, S100A8, S100PBP, S1PR4, SAMD14, SAMHD1, SAXO5, SBF1, SCCPDH, SCN10A, SCNN1A, SCNN1G, SCP2, SCYL3, SDC4, SDK1, SEC16A, SELPLG, SEMA7A, SERAC1, SERPINI2, SETD2, SETX, SHANK2, SHBG, SHOC1, SIAH3, SIGLEC1, SIGLEC15, SLAMF8, SLC11A1, SLC11A2, SLC15A1, SLC22A16, SLC2A12, SLC30A9, SLC34A2, SLC35D3, SLC36A1, SLC37A2, SLC39A4, SLC41A1, SLC46A1, SLC46A3, SLC4A4, SLC5A7, SLC5A8, SLC7A10, SLF1, SMARCAL1, SMC6, SMPD1, SORBS3, SPAG16, SPAG4, SPATA16, SPATS1, SPDL1, SPEG, SPINK6, SPINT1, SPRTN, SPTA1, SPTBN2, SRBD1, SRPRA, STAG3, STARD8, STK36, STOX1, STYXL2, SULF2, SUSD1, SUSD3, SUSD4, SUSD6, SVOPL, SYCP1, SYCP2L, SYNGR2, SYNPO2, SYNRG, TACR3, TAF1C, TAF4B, TANC1, TBC1D25, TECPR2, TEKTL1, TEP1, TERF1, TET1, TFAP2C, TFF2, TGFBR2, TGM3, THSD1, TIAM1, TIAM2, TIGIT, TINAGL1, TINF2, TIPE1, TMEM101, TMEM154, TMEM255B, TMEM67, TMEM71, TMEM72, TMPRSS9, TNC, TNK1, TNP1, TNRC18, TONSL, TOP3A, TOR3A, TREM2, TRIM25, TRIM66, TRIML1, TRPV5, TRPV6, TSC2, TSEN2, TSHZ3, TSPOAP1, TTC17, TTC27, TTC32, TTF1, TUBGCP5, TUT7, TXLNB, TYK2, TYW3, UBAC1, UBAP2, UBR1, UBXN10, UCP2, UGGT1, UNC45A, USP28, USP42, USP5, USP54, USP6NL, VCAN, VIL1, VIT, VPS37A, VXN, WDFY1, WDR44, WDR55, WDR72, WDR91, WDR93, WNK1, WNK2, WNK4, XRCC3, XYLT2, ZBED4, ZC3H13, ZDHHC13, ZMAT1, ZMAT3, ZMYM5, ZNF106, ZNF142, ZNF18, ZNF335, ZNF385B, ZNF394, ZNF438, ZNF445, ZNF483, ZNF541, ZNF638, ZNF791, ZNHIT6, ZWILCH
Column: mmc6.xlsx-Table_S5-Unnamed_30

Paper: PMC8980745 (part 18 of 35)
